Paper: PMC3328452
Source: Rummagene, which extracts columns of genes from supplementary tables. Genes are given as human symbols even where the study used another organism, and not in the table's order.

Column: pone.0035544.s002.xlsx-supplemental_table_2-Unnamed_3; pone.0035544.s003.xlsx-Table_S3-Table_S3_IPA_networks; pone.0035544.s001.xlsx-supplemental_table_1-Unnamed_3
Caption: information on the time course of the proteome changes induced in the inflamed brain (**Table S2**)  Cluster analysis. A cluster analysis was performed to get a better view on the expression profile of these spots along the disease course. The average ratio and T-test, for the six possible comparisons between the four conditions included in this study, provides detailed information on the time course of the proteome changes induced in the inflamed brain.(XLSX)  Click here for additional data file
Genes (70): AARS1 ABAT ACO2 ACTB ACTR3 ALB ALDH5A1 ANXA3 ANXA4 ATP5F1B ATP6V1B2 CAPG CLIC1 CNP DDX1 DLD DLST DNM1 DPYSL2 DPYSL3 DSP EEF1A1 EEF2 ENO1 GFAP GLUD1 GNAO1 GNB1 GOT1 HSP90AA1 HSPA12A HSPD1 IDH3A IMMT JUP LAP3 LDHB LHPP LTA4H MDH1 NAPA NAPB NDUFS2 NEFH NEFL PDIA3 PFKP PGAM1 PHB1 PKM PRDX6 PSME1 PSME2 PTPN1 SDHA SELENBP1 SEPTIN11 SEPTIN5 SEPTIN8 SERPINB1 STXBP1 TF THOP1 TRAP1 TUBA1A TUBB TUBB1 TUBB2A TUBB3 WDR1
